Source: Rummagene, which extracts columns of genes from supplementary tables. Genes are given as human symbols even where the study used another organism, and not in the table's order.

Genes (2478): AACS, ABAT, ABCA1, ABCA12, ABCA7, ABCB11, ABCB7, ABCC1, ABCC4, ABCC8, ABCD1, ABCG8, ABHD2, ABHD3, ABHD6, ABI2, ABITRAM, ABL1, ABLIM3, ACAA2, ACACA, ACAT1, ACE2, ACOD1, ACP5, ACP6, ACR, ACSL1, ACSL3, ACSL4, ACTR1A, ACTR2, ACVR1, ACVR1C, ACVR2B, ADAM17, ADAM8, ADAM9, ADAMTS12, ADAMTS13, ADAMTS16, ADARB1, ADCY10, ADCY2, ADCY3, ADCY4, ADCY6, ADCY7, ADCY8, ADCYAP1, ADD1, ADD2, ADGRE2, ADGRF5, ADGRG2, ADGRL3, ADH1A, ADI1, ADIPOQ, ADIRF, ADM, ADNP2, ADORA1, ADORA2A, ADORA2B, ADRA1A, ADRA2A, ADRA2B, ADRA2C, ADRB2, ADRB3, ADSS1, AFDN, AFG3L2, AFMID, AGER, AGO1, AGO3, AGT, AGTR2, AHCYL1, AHR, AIF1, AIMP2, AIRE, AK5, AK7, AKAP1, AKAP13, AKAP8, AKAP9, AKR1B1, AKR1B10, AKR1C1, AKR1C3, AKR1C4, AKT1, AKT2, ALAD, ALB, ALDH1A1, ALDH1A2, ALDH1A3, ALDH7A1, ALG5, ALKBH5, ALKBH8, ALOX12, ALOX15, ALYREF, AMER1, AMFR, AMN, AMOTL1, AMPD3, AMPH, ANG, ANGPT2, ANGPTL3, ANK2, ANK3, ANKRD1, ANKRD13C, ANKRD13D, ANKRD2, ANKRD27, ANKRD33, ANKRD54, ANO6, ANXA1, ANXA2, ANXA3, ANXA6, AP1AR, AP2A1, AP2S1, AP3B1, AP3S1, APAF1, APLF, APOA1, APOA4, APOA5, APOB, APOBEC1, APOBEC3B, APOBEC3C, APOBEC3G, APOC1, APOE, APOH, APOL6, APP, AQP1, AR, ARC, ARF1, ARF6, ARFGEF1, ARG1, ARHGAP35, ARHGEF16, ARHGEF19, ARID3A, ARIH2, ARL13B, ARL3, ARL4A, ARL6, ARPC1B, ARPC3, ARRB1, ARRB2, ASAH1, ASCL1, ASIC1, ASIC3, ASPA, ASS1, ASTN2, ASXL1, ATAD2B, ATCAY, ATF2, ATF3, ATF4, ATF6, ATG7, ATOH8, ATP11B, ATP12A, ATP13A2, ATP1A1, ATP1B1, ATP2A2, ATP2A3, ATP2B4, ATP2C1, ATP5F1B, ATP5MC3, ATP5MG, ATP5PD, ATP5PO, ATP6AP2, ATP6V0B, ATP6V0D1, ATP6V0D2, ATP6V1B1, ATP6V1B2, ATP6V1H, ATP7A, ATR, ATRAID, ATRX, AURKB, AURKC, AUTS2, AVIL, AVP, B4GALT2, B4GALT4, BAD, BAIAP2, BASP1, BAX, BAZ2A, BBS12, BBS5, BCAP31, BCAR3, BCL11B, BCL2L1, BCL2L12, BCL3, BCL6, BCO1, BCR, BDKRB1, BEND6, BET1, BFAR, BICD2, BIN1, BIN3, BIRC2, BLM, BLOC1S1, BLOC1S3, BLOC1S4, BLOC1S5, BMERB1, BMP2, BMP4, BMP5, BMP6, BMP7, BMPR1B, BNIP3, BOP1, BPIFA1, BRAF, BRCA1, BRCA2, BRD7, BRINP3, BRIP1, BTN2A2, BTN3A3, BUB1, BUD23, C10orf90, C12orf57, C14orf39, C1QTNF1, C1QTNF12, C5, C5AR1, C5AR2, C9orf72, CAB39, CACNA1C, CACNA1H, CACNG2, CACNG4, CACNG7, CADM4, CALM1, CALM3, CAMK1, CAMK2D, CAMKK2, CAMSAP2, CAMSAP3, CAP1, CAPN3, CARD11, CARD16, CARD18, CARD8, CARM1, CARMIL1, CARMIL2, CASC3, CASP3, CASP8, CASR, CASS4, CAT, CATSPER1, CATSPER2, CAV1, CAV3, CBFB, CBL, CBLC, CBLN1, CBR1, CCDC39, CCDC50, CCDC63, CCDC66, CCK, CCL2, CCL25, CCL3, CCL5, CCM2L, CCN1, CCN2, CCN3, CCNA1, CCND1, CCNO, CCNYL1, CCR1, CCR2, CCR5, CCR6, CCR7, CCR9, CCT6B, CCT7, CCT8, CCT8L2, CD160, CD180, CD1A, CD200, CD200R1, CD209, CD244, CD274, CD300A, CD34, CD38, CD44, CD46, CD6, CD63, CD86, CD96, CD99L2, CDAN1, CDC25C, CDC26, CDC42EP2, CDC42EP3, CDC50A, CDC73, CDCA2, CDCA5, CDH1, CDH10, CDH12, CDH13, CDH16, CDHR3, CDK1, CDK2, CDK5, CDK5R1, CDK9, CDKN1A, CDKN1B, CDKN2A, CDKN2B, CDKN2C, CDKN2D, CDKN3, CDO1, CDT1, CDX4, CEACAM1, CEACAM5, CEBPA, CEBPB, CEBPD, CEBPE, CELSR2, CEND1, CENPE, CENPF, CENPN, CENPS, CENPV, CEP135, CEP19, CEP97, CES3, CFAP61, CFL1, CFL2, CFLAR, CFTR, CGAS, CGB2, CHCHD10, CHD4, CHD7, CHEK1, CHEK2, CHGA, CHI3L1, CHMP1B, CHMP2B, CHMP4B, CHMP5, CHMP7, CHN1, CHODL, CHP1, CHRD, CHRM1, CHRM2, CHRM3, CHRM5, CHRNA3, CHRNA7, CHRNB2, CHRNB3, CHST11, CHST13, CHST2, CHST7, CHSY1, CHUK, CIAO1, CIB1, CIRBP, CISH, CIT, CITED2, CKAP2, CLASP2, CLDN1, CLDN19, CLDN4, CLEC16A, CLEC4G, CLEC4M, CLIC1, CLK3, CLN5, CLN8, CLNS1A, CLPS, CLPX, CLTA, CLTC, CLU, CMKLR1, CMTM7, CNIH3, CNKSR1, CNN1, CNOT4, CNOT6L, CNOT7, CNP, CNR1, CNST, CNTD1, CNTF, CNTFR, CNTN1, CNTRL, COBL, COL12A1, COL13A1, COL16A1, COL18A1, COL1A2, COL21A1, COL26A1, COL27A1, COL4A1, COL9A3, COMT, COPS2, COQ7, CORO1A, COX10, COX17, COX5B, COX6A2, COX6B1, CPAP, CPB2, CPEB1, CPEB2, CPEB3, CPLX1, CPLX2, CPNE6, CPQ, CPSF4, CPSF6, CPSF7, CPT1A, CPT1B, CPT2, CR1, CRCP, CREB1, CREB3L1, CREBBP, CRH, CRHBP, CRHR1, CRK, CRKL, CRMP1, CRTC1, CRTC3, CRYGB, CRYM, CSF1, CSF1R, CSF2, CSGALNACT2, CSHL1, CSK, CSNK1A1, CSNK1A1L, CSNK1E, CSNK2B, CSRNP1, CSRP3, CST11, CST8, CSTB, CT45A5, CTAGE1, CTBP2, CTCF, CTDP1, CTH, CTNNA2, CTNNB1, CTRB1, CTSC, CTSD, CTSG, CTSK, CTSZ, CTTN, CUL3, CUL4B, CX3CL1, CX3CR1, CXCL12, CXCL13, CXCL2, CXCR6, CYBA, CYFIP1, CYGB, CYLD, CYP11B1, CYP11B2, CYP1A2, CYP1B1, CYP21A2, CYP27B1, CYP2B6, CYP2C19, CYP2C9, CYP2E1, CYP2W1, CYP39A1, CYP3A4, CYP46A1, CYP4F2, DAB1, DAB2, DAB2IP, DAG1, DAPK3, DAXX, DAZ1, DAZ4, DBH, DCANP1, DCBLD2, DCC, DCN, DCTN1, DCTN3, DDAH2, DDB1, DDIT3, DDO, DDR1, DDX1, DDX19B, DDX3X, DDX5, DECR2, DEFA1, DEFA5, DEFB1, DEFB104A, DEFB128, DEFB4A, DENND3, DERL2, DERL3, DGKB, DGKZ, DHFR2, DHRS7C, DHRS9, DHX33, DHX36, DHX37, DHX58, DHX9, DIO2, DISC1, DKK1, DKKL1, DLC1, DLG2, DLL1, DMPK, DMRTA2, DMTN, DNAAF19, DNAAF2, DNAH11, DNAH3, DNAJB14, DNAJB4, DNAJC15, DNAJC19, DNM1L, DNM2, DNM3, DNMT1, DNMT3A, DNMT3B, DPP4, DRD1, DRD2, DRD3, DRD4, DRD5, DRG1, DSC2, DSCAM, DSPP, DTL, DTX1, DTX3L, DUOX2, DUSP1, DUSP10, DUSP15, DUSP22, DUSP5, DUSP6, DUSP7, DUX4, DVL1, DVL2, DYNC1I2, DYNLL1, DYRK1A, DYRK3, E2F7, EBI3, ECD, ECI2, ECM1, ECT2, EDAR, EDEM2, EDN1, EDN3, EDNRA, EDNRB, EEF1AKMT1, EFEMP1, EFNA1, EFNA5, EFNB1, EFNB2, EGF, EGFR, EGLN1, EGLN3, EGR1, EGR3, EHD1, EHHADH, EIF2AK3, EIF2AK4, EIF2S1, EIF3A, EIF4B, EIF4G1, EIF5, EIF5AL1, EIF6, ELANE, ELAVL1, ELF3, ELN, ELOVL6, EMB, EML1, EMP2, EMX2, ENC1, ENG, ENHO, ENPP7, ENSA, ENTPD8, EOMES, EP300, EPB41L5, EPHA2, EPHA3, EPHA4, EPHB1, EPHB2, EPHX2, EPO, EPOR, EPPK1, EPS8, EQTN, ERAP2, ERBB2, ERBB3, ERBB4, ERBIN, ERCC1, ERCC2, ERCC4, ERCC6, ERCC8, EREG, ERI3, ERLEC1, ERLIN2, ERP29, ERRFI1, ESCO2, ESPL1, ESR1, ESRP2, ESRRB, ETFRF1, ETS1, ETV2, ETV5, EXOC5, EXOSC1, EXOSC6, EXOSC9, EXPH5, EXTL2, EYA4, EYS, EZH2, EZR, F11R, F12, F2, F2RL1, F3, F5, F8, FAAH2, FABP1, FABP7, FAM107A, FAM13A, FAM162A, FAM170B, FANCB, FANCD2, FARS2, FASLG, FASTKD3, FASTKD4, FAT4, FBH1, FBN1, FBN2, FBP1, FBXL4, FBXO2, FBXO4, FBXO5, FBXW7, FCER1G, FCGR2A, FCGR2B, FCRL1, FCRL3, FEM1B, FEN1, FERMT2, FES, FFAR1, FFAR2, FGA, FGB, FGD5, FGF12, FGF14, FGF18, FGF2, FGF20, FGF4, FGF8, FGF9, FGFR1, FGFR2, FGG, FH, FIP1L1, FKBP1B, FLCN, FLNA, FLOT1, FLT3, FMN1, FMN2, FMOD, FMR1, FN1, FOLR2, FOS, FOXA2, FOXB1, FOXC1, FOXC2, FOXD1, FOXF1, FOXG1, FOXJ1, FOXM1, FOXO3, FOXP1, FOXP3, FPR2, FREM2, FRS2, FSHB, FSTL3, FSTL4, FTO, FTSJ1, FXN, FXYD1, FYB1, FYN, FZD10, FZD2, FZD3, FZD4, FZD7, G6PD, GABARAP, GABARAPL2, GABBR2, GABRB3, GAD1, GAK, GALK1, GAPDH, GART, GAS6, GATA1, GATA2, GATA3, GATA4, GATA5, GATA6, GBE1, GBF1, GCHFR, GCLM, GDE1, GDF2, GDF7, GDI1, GDNF, GDPD5, GEN1, GFI1, GGT5, GGT7, GHRH, GHRHR, GHRL, GHSR, GIPC1, GIPR, GJA1, GJA5, GJB6, GJD3, GKAP1, GLB1, GLCE, GLI1, GLI2, GLI3, GLMN, GLRX3, GLS, GLUD2, GNA13, GNAI2, GNAQ, GNAS, GNAT3, GNB1, GNG5, GNMT, GOLPH3L, GOT1, GP1BA, GPAM, GPAT4, GPC6, GPD1L, GPER1, GPHB5, GPLD1, GPM6A, GPNMB, GPR143, GPR149, GPR18, GPR68, GPS2, GPT, GPX1, GREB1L, GREM1, GRHL2, GRIA1, GRIN1, GRIN2A, GRIN3A, GRK2, GRK7, GRN, GSAP, GSK3A, GSK3B, GSN, GSS, GSTM1, GSTO1, GSTP1, GTF2H1, GTF2H4, GUCA1C, GYS2, H1-1, H1-5, H1-6, H2BC12, H2BC12L, H2BC26, H3C11, H3C8, H4C15, H4C16, H4C6, HACE1, HAP1, HAPLN2, HAVCR2, HAX1, HBA1, HBB, HBD, HBEGF, HDAC1, HDAC2, HDAC4, HEATR1, HECW1, HEG1, HERPUD1, HES1, HES3, HES5, HEXIM1, HEY1, HEY2, HEYL, HFE, HGF, HHAT, HHLA2, HIBADH, HIF1A, HILPDA, HINT1, HINT2, HIPK1, HIPK3, HKDC1, HLA-B, HLA-C, HLA-DQB2, HLA-F, HLA-G, HLX, HMBS, HMG20A, HMG20B, HMGB1, HMGB2, HMGB4, HMGCL, HMGN1, HMOX1, HNF1B, HNF4A, HNRNPA0, HNRNPA1, HNRNPA2B1, HNRNPC, HNRNPR, HNRNPU, HOMER2, HOOK2, HOXA11, HOXA7, HOXD11, HPRT1, HPSE, HPX, HRAS, HRC, HRH1, HRK, HSD3B7, HSF5, HSFY2, HSPA1B, HSPA5, HSPE1, HTN1, HTR1B, HTR2B, HTRA1, HVCN1, HYKK, HYOU1, ICAM1, ID1, ID2, ID4, IDO1, IFIH1, IFIT1, IFNA21, IFNA8, IFNG, IFNL1, IFT122, IFT43, IFT46, IFT54, IFT80, IGF1, IGF1R, IGF2, IGFBP5, IGSF21, IHH, IKBKE, IKZF3, IL10, IL12A, IL12B, IL13RA2, IL15, IL17A, IL17F, IL17RA, IL18, IL18R1, IL1B, IL1RAP, IL1RAPL1, IL1RN, IL2, IL22RA2, IL23A, IL25, IL27, IL31RA, IL33, IL33R, IL36A, IL36RN, IL4, IL4R, IL5, IL6, IL6ST, IL7R, ILK, IMMP1L, IMPA2, IMPDH1, IMPDH2, ING2, INHA, INHBA, INHBB, INPP5D, INPP5F, INPPL1, INS, INSIG1, INTS10, INTS13, INTS8, INTU, IP6K3, IQGAP2, IQSEC2, IRF1, IRF3, IRF4, IRF7, ISL1, ITGA1, ITGA2, ITGA4, ITGA5, ITGAL, ITGAM, ITGAV, ITGB1BP1, ITGB2, ITIH4, ITPKA, ITPKB, IWS1, JAK3, JARID2, JMY, JUN, KANK2, KANK3, KAT2A, KAT5, KAT6B, KAT7, KATNB1, KCNB1, KCNC1, KCNC2, KCNE1, KCNE5, KCNH2, KCNJ11, KCNJ2, KCNK4, KCNN2, KCNQ1, KCTD13, KDELR1, KDM1A, KDM1B, KDM2B, KDM3A, KDM5B, KHDC4, KHDRBS1, KHK, KHSRP, KIF14, KIF18B, KIF20A, KIF2A, KIF2C, KIF5A, KIF5B, KIR3DL2, KISS1, KIT, KLF15, KLF2, KLF5, KLHL1, KLHL15, KLHL3, KLK3, KLK5, KLRK1, KMO, KMT2A, KNG1, KPNA3, KPNB1, KRAS, KRT18, KRT28, KRT40, KRT6A, KRT78, KRT84, KYAT1, LAMB2, LAMP1, LARGE1, LAT, LATS1, LCE1B, LCMT1, LCTL, LDLR, LDLRAP1, LEF1, LEFTY1, LEO1, LEP, LEPROT, LGALS13, LGALS14, LGALS9, LGMN, LGR4, LHX1, LHX3, LHX6, LIAS, LIF, LIG4, LILRA5, LILRB1, LILRB2, LILRB4, LIMA1, LIMCH1, LIN28A, LIPG, LLGL1, LMAN1, LMBRD1, LMNA, LMOD1, LOC102723475, LOC102724197, LOX, LOXL2, LPAR1, LPL, LRCH1, LRFN1, LRFN3, LRP1, LRP2, LRP4, LRP5, LRP6, LRRC15, LRRC32, LRRC4B, LRRK2, LRRTM1, LRRTM2, LSM6, LSS, LTA, LTF, LY9, LYAR, LYN, LYPLA1, LZTFL1, MACF1, MACIR, MACROD2, MACROH2A1, MACROH2A2, MAD2L2, MAF1, MAGEA2B, MAGED1, MAGEF1, MAJIN, MAL, MALRD1, MALSU1, MALT1, MAMSTR, MAN1A2, MAN1B1, MAOB, MAP1A, MAP2K1, MAP3K4, MAP3K7, MAP3K8, MAP4K1, MAP4K5, MAP6D1, MAPK11, MAPK13, MAPK14, MAPK15, MAPK3, MAPKAPK2, MATN1, MAU2, MAVS, MBD3L2B, MBL2, MC1R, MCL1, MCMDC2, MCOLN1, MCPH1, MDH2, MECOM, MECP2, MED1, MED28, MED31, MEF2C, MEGF8, MEIKIN, MEIS1, MEN1, MERTK, MESP1, MEST, MET, MEX3D, MFHAS1, MFN2, MGAM, MIB2, MICB, MID2, MIEF1, MIEF2, MIF, MIMS2, MKKS, MKS1, MLH1, MLLT11, MLPH, MMACHC, MMP10, MMP14, MMP16, MMP2, MMP24, MMP3, MMP9, MNX1, MOGAT3, MORC1, MORC2, MOS, MPHOSPH10, MPO, MPV17L, MPV17L2, MPZL3, MRPL42, MRPL58, MRPS11, MRPS27, MRPS31, MSGN1, MSH2, MSH6, MSTN, MT-CYB, MT-ND4, MT1A, MT1H, MT2A, MT3, MTBP, MTCL2, MTERF3, MTERF4, MTF2, MTG2, MTHFD1L, MTHFD2L, MTMR9, MTNR1B, MTOR, MTPN, MYC, MYCL, MYG1, MYH3, MYH6, MYH7, MYH9, MYO19, MYO1C, MYO7A, MYOCD, MYOD1, MYOG, MYOM3, MYORG, MZB1, NABP2, NADSYN1, NAGLU, NAGPA, NAMPT, NASP, NAT10, NAV3, NBN, NCAPH, NCBP1, NCK1, NCKAP1, NCKAP1L, NCOA1, NCSTN, NDC80, NDNF, NDRG2, NDST4, NDUFA11, NDUFA9, NECTIN2, NEDD1, NELFB, NELFE, NELL1, NES, NEU4, NEUROD2, NEXMIF, NF1, NFAT5, NFE2L1, NFE2L2, NFIL3, NFKB1, NFKBID, NHLRC1, NIM1K, NINJ1, NIPBL, NKD1, NKX2-2, NKX2-3, NKX2-5, NLGN1, NLRC5, NLRP1, NLRP10, NLRP12, NLRP7, NME1, NME3, NME5, NME6, NME9, NMU, NMUR2, NOCT, NODAL, NOL6, NOS1, NOS1AP, NOS2, NOS3, NOTCH1, NOTCH2, NOVA2, NOX3, NOX4, NPAS4, NPC2, NPFF, NPHP3, NPHS2, NPLOC4, NPPA, NPPC, NPR2, NPRL2, NPS, NPY2R, NQO1, NR1H2, NR2C2AP, NR2E1, NR2F6, NR4A3, NR5A1, NR5A2, NRARP, NRG1, NRN1L, NRP1, NRXN2, NSD3, NSDHL, NSFL1C, NSG1, NSMCE2, NSUN5, NT5C3A, NTMT1, NTRK2, NTRK3, NTSR1, NUDT16L1, NUDT3, NUDT4, NUMA1, NUMB, NUP188, NUP205, NUP35, NUP50, NUP62, NUP93, OASL, OCSTAMP, OFD1, OLFM1, OPA1, OPHN1, OPRM1, OPTN, OR13F1, OR2D2, OR51E2, OR52W1, OSBPL1A, OSBPL9, OSR1, OTUB1, OTUD5, OTUD7B, OVOL2, OXA1L, OXT, OXTR, P2RX3, P2RX7, P2RY10, P2RY12, P2RY14, P2RY2, P2RY4, P2RY6, P4HB, PABIR1, PACRG, PACSIN3, PAF1, PAFAH1B1, PAK1, PALS1, PANX3, PAQR3, PARD6A, PARK7, PARL, PARP1, PARP6, PASK, PAX2, PAX5, PAX6, PAX7, PAX8, PAXIP1, PBLD, PBX1, PCF11, PCID2, PCK1, PCNA, PCSK1, PCSK9, PDCD10, PDCL, PDE12, PDE4D, PDE7B, PDGFD, PDGFRB, PDHA2, PDK1, PDK4, PDPK1, PDS5A, PDX1, PDZD7, PECAM1, PELI3, PER2, PEX13, PFKFB2, PGAM5, PGAP2, PGLYRP2, PGLYRP3, PGM2L1, PGP, PGRMC2, PHACTR4, PHB1, PHF1, PHGDH, PHKA2, PHLDA2, PHOX2A, PHOX2B, PIAS2, PIBF1, PIEZO2, PIGH, PIGU, PIGY, PIH1D1, PIK3C2A, PIK3C2G, PIK3CA, PIK3CD, PIK3R4, PIK3R6, PIM1, PIM2, PIN1, PIN4, PINK1, PINX1, PIP4K2C, PIP4P1, PITRM1, PITX2, PIWIL1, PIWIL4, PKD1, PKD2, PKIB, PKLR, PKN1, PKP3, PLA2G12A, PLA2G2A, PLA2G2D, PLA2G4A, PLA2G4D, PLA2G4F, PLA2G6, PLA2G7, PLAA, PLAU, PLB1, PLBD1, PLCB2, PLCL2, PLCZ1, PLEKHA1, PLEKHG5, PLEKHO1, PLG, PLGRKT, PLIN2, PLK2, PLK3, PLK4, PLOD3, PLXNA1, PLXNA3, PLXNA4, PLXNB3, PLXNC1, PNKP, POFUT2, POFUT3, POLB, POLD4, POLE2, POLE3, POLH, POLL, POLR1A, POLR2H, POLR3C, POLR3F, POPDC1, PPARA, PPARD, PPARG, PPARGC1B, PPAT, PPHLN1, PPIE, PPIF, PPM1L, PPP1CA, PPP1R13B, PPP1R13L, PPP1R16B, PPP1R27, PPP1R3E, PPP1R9A, PPP2R3C, PPP2R5B, PPP2R5C, PPP3CA, PPP3R1, PPT1, PRDM14, PRDM7, PRDM9, PRDX2, PRDX4, PRDX5, PRELID3A, PRICKLE1, PRIMPOL, PRKAA2, PRKACA, PRKAR1A, PRKCB, PRKCI, PRKCZ, PRKD2, PRKD3, PRKG1, PRKN, PRLH, PRMT5, PRMT8, PRNP, PROCA1, PROM1, PROM2, PROX1, PRR4, PSEN1, PSIP1, PSMA1, PSMA4, PSMA8, PSMB11, PSMC2, PSMD10, PSMD14, PSME3, PSME4, PTBP2, PTCH1, PTCH2, PTEN, PTGER2, PTGES3, PTGIS, PTGS2, PTH, PTK2, PTK2B, PTK6, PTPA, PTPN1, PTPN11, PTPN18, PTPN2, PTPN22, PTPRC, PTPRJ, PTPRS, PUM2, PWP1, PYCARD, PYDC2, PYGL, PYGO2, QDPR, RAB10, RAB14, RAB32, RAB38, RAB3B, RAB3GAP1, RAB5A, RAB7B, RABL3, RAC1, RAC2, RACK1, RAD23A, RAD50, RAET1G, RAET1L, RAMP1, RAMP2, RAMP3, RAN, RANBP2, RAP2C, RAPGEF2, RAPGEF3, RARA, RARG, RARRES2, RASD1, RASGRP1, RBCK1, RBM14, RBM24, RBM42, RBMX, RBPJ, RBX1, RC3H1, RC3H2, RCAN3, RCC2, RDH11, RDX, REG1A, REG3G, RELA, RELN, REM1, RER1, RET, RETN, REXO4, RFC2, RFC5, RFLNB, RFWD3, RFX6, RGPD5, RGS14, RGS2, RGS4, RHAG, RHBDD1, RHBDD3, RHEBL1, RHOA, RHOC, RHOQ, RHOT1, RHOT2, RIDA, RIF1, RILP, RIMS4, RIOK3, RIPK1, RIPK2, RIPK3, RIPOR2, RMI1, RMI2, RNASE8, RNASEH2A, RNF180, RNF207, RNF31, RNF41, RNF5, ROBO1, ROBO2, ROCK1, ROCK2, ROMO1, RORA, RP1, RPA2, RPL10, RPL10A, RPL13A, RPN1, RPP38, RPS2, RPS3, RPSA, RPTOR, RRAD, RRAGB, RRAGC, RRM2B, RRP1B, RSAD1, RSAD2, RTF2, RTN4, RTP2, RUFY3, RUVBL2, RWDD1, RXFP2, RXYLT1, RYK, RYR1, RYR2, S100A1, S100A14, S100A7, SAG, SALL1, SAMD8, SAMD9L, SAMTOR, SAPCD2, SASH3, SAV1, SAXO6, SBNO2, SCAF8, SCAI, SCAP, SCARB1, SCGB1A1, SCIN, SCN1A, SCN1B, SCN5A, SCP2D1, SCRIB, SCX, SDCBP, SDCCAG8, SDF2, SDS, SEC14L1, SEC14L2, SEC23A, SEC24A, SEC24B, SECISBP2, SEMA3A, SEMA3C, SEMA4B, SEMA4F, SEMA5B, SEMA6A, SEMA6C, SEMA6D, SENP1, SEPHS1, SERINC1, SERPINA12, SERPINB9, SERPINE1, SERPINE2, SESN1, SEZ6L, SFN, SFRP1, SGIP1, SGPL1, SH3GL2, SH3GL3, SH3PXD2B, SH3RF2, SHANK3, SHH, SHLD1, SHMT2, SHOC1, SHOX2, SIGMAR1, SIRPA, SIRPB1, SIRT1, SIRT3, SIX1, SIX3, SKAP1, SKI, SKIC8, SLAMF1, SLAMF8, SLC12A1, SLC12A3, SLC12A7, SLC12A8, SLC17A7, SLC19A1, SLC19A3, SLC20A1, SLC25A10, SLC25A14, SLC25A23, SLC25A25, SLC25A5, SLC26A2, SLC26A3, SLC26A5, SLC26A8, SLC27A3, SLC27A4, SLC2A4, SLC30A10, SLC30A2, SLC30A9, SLC31A2, SLC33A1, SLC34A2, SLC35A3, SLC35D1, SLC35D2, SLC35E2B, SLC36A3, SLC36A4, SLC38A7, SLC38A8, SLC38A9, SLC39A10, SLC39A13, SLC4A10, SLC5A5, SLC5A6, SLC5A7, SLC66A1, SLC6A3, SLC6A4, SLC75A1, SLC7A11, SLC7A13, SLC7A2, SLC8A1, SLC8B1, SLC9A6, SLC9B2, SLIT1, SLURP2, SLX1B, SMAD1, SMAD2, SMAD3, SMAD4, SMAD7, SMARCA4, SMARCB1, SMC5, SMCHD1, SMDT1, SMG6, SMO, SMPD3, SNAI1, SNAI2, SNAP23, SNAP47, SNAPIN, SNCA, SNCAIP, SNF8, SNRNP70, SNRPG, SNUPN, SNX12, SNX3, SNX4, SNX9, SOCS1, SOCS5, SOCS7, SOD1, SOD2, SOD3, SOHLH1, SORBS1, SORBS3, SORCS3, SORL1, SORT1, SOX14, SOX17, SOX6, SOX8, SOX9, SP1, SPAAR, SPACA3, SPACA6, SPAG11B, SPESP1, SPIDR, SPINK5, SPO11, SPP1, SPPL3, SPRED1, SPRY1, SPRY2, SPRY3, SPTBN4, SPTLC1, SQSTM1, SRD5A1, SRI, SRRT, SS18L2, SSTR5, SSX2IP, ST3GAL6, ST6GALNAC3, ST6GALNAC4, STAC, STAC2, STAG1, STAG2, STAP1, STAR, STARD10, STARD3, STAT5B, STAT6, STATH, STC2, STEAP2, STIM1, STIMATE, STK17B, STK25, STK36, STMN1, STN1, STOM, STOX2, STRAP, STUB1, STX12, STX1B, STXBP1, SUCNR1, SUCO, SUFU, SULF1, SULT1A2, SULT1A3, SULT1B1, SULT1C4, SUN2, SUPT16H, SUPT6H, SUPT7L, SYAP1, SYCE1, SYCP2, SYK, SYNE1, SYNE2, SYNJ2, SYT11, SYT2, SYT4, SYT6, SYT7, SYT9, TAB1, TAB2, TAB3, TAC1, TACR3, TACSTD2, TADA1, TADA3, TAF1, TAF1L, TAF6L, TAF7, TAMALIN, TAPT1, TARDBP, TASOR, TBC1D32, TBC1D3E, TBC1D3K, TBP, TBPL2, TBX1, TBX20, TBX21, TBX3, TCF23, TCIRG1, TCTN1, TEAD3, TEK, TENM1, TENM4, TENT2, TERF1, TERF2, TERT, TFDP2, TFF3, TGFB1, TGFB2, TGFB3, TGFBR1, TGFBR3, TGM3, TH, THBS1, THBS3, THRB, TICAM1, TICAM2, TIFAB, TIMM22, TIMM44, TIMP2, TIPIN, TIRAP, TJP2, TKFC, TLE1, TLE4, TLR2, TLR3, TLR4, TLR6, TLR8, TLR9, TMBIM1, TMC1, TMC2, TMED2, TMEM100, TMEM120B, TMEM14A, TMEM38A, TMEM64, TMEM79, TMEM80, TMEM87A, TMIGD2, TMOD2, TMOD3, TMPRSS6, TMSB15A, TMTC4, TNF, TNFAIP3, TNFRSF13C, TNFSF4, TNFSF8, TNIK, TNIP1, TNNC1, TNNC2, TNNI1, TNP2, TNRC6A, TNRC6B, TOB1, TOGARAM1, TOMM20L, TOR1B, TOX, TP73, TPR, TPRN, TRAIP, TRAPPC10, TRAT1, TRDN, TREM2, TRIAP1, TRIB1, TRIM11, TRIM13, TRIM16, TRIM22, TRIM26, TRIM28, TRIM31, TRIM38, TRIM5, TRIM6, TRIM72, TRIP13, TRMT112, TRMT61B, TRPC5, TRPM5, TSEN15, TSHZ3, TSPAN2, TSPO, TSPYL4, TTC39B, TTC7B, TTLL1, TTLL7, TUBA1B, TUBB4B, TUBGCP5, TULP3, TUT4, TWIST1, TXN, TXN2, TXNIP, TYMS, TYROBP, TYW3, U2AF2, UAP1L1, UBAC2, UBASH3A, UBASH3B, UBC, UBE2B, UBE2D2, UBE2Q1, UBL4B, UBQLN2, UBR2, UBR5, UCN, UCN3, UFL1, UFSP2, UGT2A1, UHRF1, UNC13A, UNC13B, UNC13C, UNG, UPB1, UPK3A, UPRT, UQCC1, UQCC2, UQCR11, UQCRQ, USH1C, USP13, USP15, USP16, USP17L20, USP33, USP37, USP46, VAMP5, VANGL2, VASH1, VASN, VAX2, VCAN, VDR, VEGFA, VEGFB, VEGFC, VIL1, VIPAS39, VIT, VLDLR, VPS13C, VPS28, VPS29, VPS35, VPS37B, VPS4A, VPS4B, VSTM2L, VTI1A, VTI1B, WAPL, WARS2, WASF2, WASHC2C, WASL, WBP2, WDHD1, WDPCP, WDR33, WDR36, WDR5, WDR62, WDR91, WFIKKN2, WFS1, WNT10B, WNT11, WNT2, WNT2B, WNT3, WNT3A, WNT4, WNT5A, WNT6, WNT7A, WRAP53, WRAP73, WT1, WTAP, WWOX, WWP1, WWP2, WWTR1, XCL1, XIRP1, XIRP2, XKR9, XRRA1, XXYLT1, XYLT2, YAF2, YARS2, YBX3, YIF1A, YME1L1, YTHDC2, YTHDF2, YY1, ZBTB20, ZBTB7B, ZC3H11D, ZC3H12A, ZDHHC12, ZDHHC15, ZDHHC21, ZFP36L2, ZFPM2, ZGPAT, ZMPSTE24, ZNF274, ZNF277, ZNF385A, ZNF451, ZNF559-ZNF177, ZNF675, ZNF91, ZP1, ZP3, ZPBP2, ZSWIM5, ZWINT
Column: bt-30-1-98-supple2.xlsx-GO_BP-POLR2E

Paper: PMC8724844 (part 9 of 138)
